Paper: PMC4787766
Gene lists read by software from the paper's tables and supplementary files (Rummagene). Names were converted to human gene symbols, whatever the organism studied; row order is not kept.

Column: gkv1015.nxml--TF_binding_motif
Caption: the target by the TFBM (Sm score). To better understand how mRNAs in sets **1**  Results of ISMARA analysis (see Materials and Methods) for the most strongly regulated (Sm > 20) genes from gene sets 1–4 and A-HATF3KCNB1APOL3NCOA7TLR3LIFEGR1EGR2NR4A1DUSP5EGR4DUSP2EGR3FOSL1FOSBKRTDAPKRT1NGFRAP1PCSK1NFEZ1COL7A1KLK7BGNMAGEB2ADPRHL1TMEM156SOX6FBXO32ANGPT1FOXL1PNRC1SEMA6DVAV3SMAD6ZNF223ZNF527ZNF331KRT13FTLONECUT3MAP1LC3AFSTPTHLHPDZRN3MYPOPKLK10E2F2SNRPNSNURFMYBGPAT2CFBPTPRN2EIF5A2RAB3IL1AKAP12DNERWT1RBPMS2
Genes (15): EHF GATA6 GTF2I KLF4 NRF1 PRDM1 RREB1 SP1 SRF TBP TFAP2B TFDP1 TGIF1 YY1 ZNF143

Column: gkv1015.nxml--Motif_target_gene
Genes (59): ADPRHL1 AKAP12 ANGPT1 APOL3 ATF3 BEX3 BGN CFB COL7A1 DNER DUSP2 DUSP5 E2F2 EGR1 EGR2 EGR3 EGR4 EIF5A2 FBXO32 FEZ1 FOSB FOSL1 FOXL1 FST FTL GPAT2 KCNB1 KLK10 KLK7 KRT1 KRT13 KRTDAP LIF MAGEB2 MAP1LC3A MYB MYPOP NCOA7 NR4A1 ONECUT3 PCSK1N PDZRN3 PNRC1 PTHLH PTPRN2 RAB3IL1 RBPMS2 SEMA6D SMAD6 SNRPN SNURF SOX6 TLR3 TMEM156 VAV3 WT1 ZNF223 ZNF331 ZNF527
